Gene lists read by software from the paper's tables and supplementary files (Rummagene). Names were converted to human gene symbols, whatever the organism studied; row order is not kept.

Genes (366): ARX, KDM5B, CDK8, CBX3, MXI1, SMAD5, IRF4, MSL2, TFE3, PHC1, TOP2B, RFX6, BMAL1, ETV2, MBD3, JUNB, TBX20, RB1, EBF1, MYT1L, RELB, MBD2, SIN3A, CDX2, KLF4, PAX7, CDK9, CNOT3, SPI1, NCOR2, TEAD4, LHX3, PRDM5, RARB, SOX3, STAT2, MEIS1, GLI3, E2F1, OGT, DMAP1, CHD7, SCML2, TOP2A, CTCF, BATF, GFI1, MYF5, LHX2, LMNB1, INO80, RCOR1, KMT2B, FOSB, KDM4B, STAT4, RBBP5, ZFX, ATF4, BRCA1, NELFE, NR0B1, CRY2, E2F2, NR1D1, HCFC1, VDR, CHD4, SUZ12, TBX5, MYOD1, WDR5, FOXA2, ASXL1, DPY30, BMI1, DDIT3, OVOL2, SOX9, CREM, ATF3, LMO2, KDM2B, KLF2, FOSL1, RAD21, GLI1, SPIB, ETS2, PAX6, SNAI1, CBX7, TFAP4, FOXP3, PPARG, TAF9B, GATA1, RUNX2, SMC1A, CHD1, SUPT6H, CRX, PRDM4, PER2, STAT6, TCF7, NFYC, KAT8, HIF1A, E4F1, BCL6, RFX1, FEZF2, SMAD2, TP53, GRHL2, RORA, FOXL2, KDM6B, MCRS1, E2F3, CBX1, MED1, EED, ZFP57, TRIM28, FIZ1, PHF19, MYOG, RARA, MRTFB, ESRRA, SIN3B, GATA6, MYC, EGR2, GRIP1, ELL2, RBPJ, MED12, MAFF, E2F4, CHD2, HDAC2, HDAC3, IRF8, CREB1, ZFP42, NACC1, RUNX1, ATF7, MYCN, NR1H2, DMC1, SOX17, UBTF, HAND1, NR5A2, GABPA, PITX2, PRDM1, MEN1, JUND, SMAD3, KMT2D, GATA3, MBD4, FOSL2, FLI1, MSL1, SMAD1, MBD1, NELFA, TEAD2, PBX1, TLE1, ASH2L, SOX4, CCND1, KDM1A, GRHL3, STAG1, ZMIZ1, NCOA1, TBX19, MECP2, PAX5, PARP1, NR1D2, ETV6, ATOH1, CTCFL, KMT2E, MAFK, KDM6A, EP400, ESRRB, TEAD1, SUPT5H, NFIB, ATF2, OTX2, ASCL1, JUN, CEBPB, NFKB1, CXXC1, EZH1, HDAC6, TLE3, NANOG, HSF2, PSIP1, TBP, KLF1, RING1, MYB, INSM1, ASCL2, CRY1, STAT1, REST, HDAC1, BAP1, PRDM9, TAF1, USF1, SOX6, TAL1, TCF12, OLIG2, TAF7L, NCOR1, MEF2A, LUZP1, GATA2, SOX11, EHF, RYBP, SIX1, KDM4A, SRSF2, HSF1, ZIC3, TAF3, HELLS, NRF1, EZH2, BRD4, RARG, ETS1, TLE4, PITX1, STAG2, CLOCK, AFF4, SOX2, NR6A1, FOXA1, NUCKS1, ESR1, KAT2A, NPAS4, NFYB, IRF3, KDM5C, MRTFA, HIRA, NFIC, MAX, FOS, NFIL3, ATRX, ISL1, KDM2A, KMT2C, ELL3, CEBPA, NBN, FOXO3, KDM5A, DMRT1, IRF1, EHMT2, HAND2, AHR, NCOA2, BACH2, PAX3, NR3C1, GFI1B, KMT2A, NFE2, PWP1, WT1, NPAS2, RXRA, MEF2D, RBP2, MITF, USF2, EP300, EGR1, ING1, MTOR, LDB1, CTR9, CBX5, MSGN1, IRF2, KDM4C, RAD51, MSX1, KLF3, ELL, SMC3, MAF, GATA4, TGIF1, FOXK1, IKZF1, NCOA3, EOMES, TBX21, MAZ, IKZF3, ELF1, GTF2B, SMC5, MTF2, KDM4D, SMAD4, AICDA, STAT3, TDG, CBX8, RUNX3, HNF4A, REL, LYL1, KAT5, UTF1, CEBPD, PER1, ZIC2, TLE2, FOXO1, SRSF1, RORC, PPARA, ERG, RBPJL, NIPBL, PTF1A, ELF5, SALL4, BRDT, RCOR2, KLF5, TET1, RCOR3, TBX3, SRF, NFYA, SIX2, YAP1
Column: supp_gkw355_nar-03307-n-2015-File010.xlsx-TF_PPI_corr_txt-Table_S3_Correlation_between_ChIP_binding_sites_and_PPI_obtained_from_STRING_database
Caption: SUPPLEMENTARY DATA

Genes (366): RAD21, GTF2B, RBBP5, SIX1, NCOA1, KAT2A, PBX1, KDM6A, FOXA1, PAX5, HDAC1, KAT8, ETV6, VDR, FOXP3, E2F1, GRHL2, MEF2A, GLI3, GRIP1, MBD3, TOP2A, STAT2, GATA6, FOXL2, KAT5, KLF3, ARX, BAP1, SUPT5H, MBD4, SIX2, IKZF3, NACC1, GABPA, CDK8, CLOCK, RARG, E2F3, CBX3, BMAL1, PSIP1, SOX2, KLF4, DMAP1, NPAS2, PRDM4, MAFK, ISL1, TBX5, HELLS, SMAD3, KLF1, DMC1, SOX4, TLE2, FOSB, TBP, ATF4, GFI1, MSGN1, SOX11, NELFB, TEAD4, RCOR3, PER2, SPI1, NANOG, ESR1, STAG1, WT1, HIRA, KDM4D, CRY2, MYB, SOX17, BMI1, TEAD2, KDM2A, SUPT6H, RUNX3, ING1, SNAI1, NBN, JUNB, PAX3, PITX1, OVOL2, ELF5, BACH2, MAF, HSF2, LYL1, ETS2, NRF1, EP300, NFE2, EGR2, PTF1A, EHMT2, HIF1A, ESRRB, MRTFB, USF1, JUN, KDM5C, KMT2B, RXRA, NFYB, SRF, PER1, TFE3, GFI1B, CEBPB, CTR9, ZFP57, STAT1, NCOA2, RUNX1, ELF1, PWP1, IRF4, SRSF1, TBX20, NCOR1, UTF1, RING1, ELL, TAF3, SIN3A, LHX3, NR6A1, KDM4B, FOS, TGIF1, FLI1, PRDM9, GATA3, CBX5, CBX8, TAF9B, ESRRA, NCOA3, BRCA1, NFIB, ATRX, LMO2, ZMIZ1, SPIB, NPAS4, MAX, MEIS1, CREM, GLI1, BRD4, IKZF1, USF2, TBX21, FEZF2, MXI1, NFIC, IRF1, FIZ1, EZH1, FOXO3, STAG2, AHR, E2F4, ETV2, INSM1, NELFE, KMT2E, KMT2A, MSL1, HSF1, BCL6, MITF, CDK9, RCOR1, AICDA, RCOR2, SCML2, E4F1, SOX6, LUZP1, KDM5A, NELFA, RARA, NUCKS1, TLE4, STAT3, MEF2D, KDM1A, TCF7, EZH2, FOXO1, TEAD1, MSL2, DDIT3, ELL2, HAND1, ETS1, KLF2, ATF7, MED12, E2F2, CHD7, ZFX, PAX6, WDR5, ATF3, RFX1, ASXL1, SMC1A, PITX2, DPY30, NFYA, HAND2, STAT6, SMAD4, RBPJL, OLIG2, LMNB1, CCND1, KDM4A, TCF12, HDAC3, EED, EOMES, NR3C1, STAT4, NFKB1, AFF4, NR1D1, CEBPA, TAL1, EBF1, GATA1, BATF, MBD2, GATA2, PPARA, RARB, MTF2, DMRT1, RORA, KDM6B, IRF8, SMAD1, KMT2D, MCRS1, NR1D2, RBP2, JUND, HNF4A, TET1, FOXA2, CNOT3, ASCL2, PARP1, REST, PRDM1, KDM4C, RELB, SMAD5, ELL3, EHF, KLF5, CHD1, EGR1, MED1, ATOH1, MYCN, PHC1, UBTF, HDAC2, CXXC1, SOX9, TFAP4, MAZ, MSX1, SMC3, PRDM5, CTCFL, PAX7, NR1H2, SALL4, ZFP42, TP53, MBD1, NCOR2, TBX3, ASCL1, ASH2L, MYOG, GRHL3, NIPBL, RAD51, KDM5B, CRY1, RUNX2, SUZ12, CBX7, MECP2, MEN1, KMT2C, TAF1, KDM2B, CHD2, NFYC, RFX6, MTOR, MAFF, RBPJ, CREB1, OGT, CTCF, LDB1, SMC5, NFIL3, IRF3, FOSL2, MYF5, CBX1, SRSF2, YAP1, GATA4, TAF7L, PPARG, TDG, FOSL1, ZIC3, MYT1L, NR5A2, TLE1, INO80, IRF2, EP400, TLE3, REL, MYC, TRIM28, CRX, TBX19, ZIC2, CHD4, TOP2B, BRDT, MRTFA, SOX3, PHF19, RB1, MYOD1, HCFC1, RORC, NR0B1, OTX2, RYBP, SIN3B, LHX2, CDX2, ERG, FOXK1, HDAC6, SMAD2, CEBPD
Column: supp_gkw355_nar-03307-n-2015-File010.xlsx-TF_PPI_corr_txt-Unnamed_1
Caption: SUPPLEMENTARY DATA

Genes (150): NCOR2, KDM4C, FOXA2, MYC, NELFE, ATF3, SPIB, E2F1, SPI1, RORC, KDM2B, IRF8, RUNX3, KLF4, CCND1, MED1, WT1, STAT3, ELF1, STAT4, ATF2, RFX1, SRF, BRD4, ASXL1, RUNX2, CHD2, SUZ12, NCOR1, PPARG, MYCN, BATF, TGIF1, SOX2, HCFC1, HDAC3, PAX5, E2F4, FOXO1, FOS, HIF1A, TOP2A, KDM5A, EP400, IKZF1, RARB, NR1D2, MAX, RAD21, TBX21, MCRS1, RARA, ETS2, CDK9, KLF5, CREB1, STAT1, SIN3B, ERG, FEZF2, FOSL2, NIPBL, DMAP1, IRF4, FOXA1, NANOG, E2F3, MBD3, EBF1, FOXP3, SIN3A, CBX3, ETS1, BRCA1, TCF7, KDM2A, KLF1, CHD4, MXI1, IRF3, SMAD3, KAT8, TBX5, KAT2A, ASH2L, ZMIZ1, KDM6B, ETV6, RUNX1, TBX3, AICDA, WDR5, GRIP1, CEBPB, ATF4, RBBP5, RELB, KMT2B, CDK8, KMT2C, GATA1, ZFX, PAX6, FLI1, OTX2, CEBPA, TAF3, EGR2, MYOG, KDM1A, STAT2, SOX4, IRF1, DPY30, MEIS1, STAT6, UBTF, KMT2D, REL, HNF4A, JUNB, GRHL3, RXRA, OGT, TBP, CTCF, EP300, BAP1, TET1, NFIB, INSM1, ING1, NFKB1, SMC5, SUPT5H, MEN1, JUND, NR3C1, TFAP4, NELFB, ESR1, GTF2B, MYOD1, GATA4, TAF7L, MAZ, EZH2, MAF, JUN, CXXC1
Column: supp_gkw355_nar-03307-n-2015-File015.xlsx-Seasonal_H1N1-Table_S8a_Temporal_changes_in_TF_activities_of_mouse_lungs_infected_with_the_low_pathogenicity_seasonal_H1N1_virus; supp_gkw355_nar-03307-n-2015-File015.xlsx-Pandemic_H1N1-Table_S8b_Temporal_changes_in_TF_activities_of_mouse_lungs_infected_with_the_mildly_pathogenic_virus_from_the_2009_pandemic_season; supp_gkw355_nar-03307-n-2015-File015.xlsx-Highly_Pathogenic_H5N1-Table_S8c_Temporal_changes_in_TF_activities_of_mouse_lungs_infected_with_the_highly_pathogenic_H5N1_avian_virus
Caption: SUPPLEMENTARY DATA

Genes (369): SRSF2, KLF2, CHD7, TAL1, IRF2, RFX1, UBTF, JUNB, TBX21, BRD4, NFIB, NFKB1, HNF4A, DPY30, HDAC3, CTCF, CBX3, MAFF, PHF19, BMI1, NFIC, FOSL2, HCFC1, RAD21, EGR2, PAX5, ASXL1, SALL4, KLF1, NFIL3, CCND1, RARA, KDM1A, MECP2, SOX11, KMT2B, ELF1, CREB1, BCL6, PPARG, MAF, CTCFL, FOXA2, E4F1, TBX5, KLF3, TBX19, NUCKS1, KDM2B, STAG2, NCOR1, TAF9B, FOXP3, NPAS4, CXXC1, NPAS2, GATA2, BATF, MEF2A, EGR1, ESR1, WT1, ELK1, TFE3, RB1, CNOT3, ASCL1, RBBP5, NR5A2, ZFX, RXRA, CHD2, HSF1, LYL1, EP400, E2F4, GLI3, NR1H2, MEN1, PAX7, KDM6B, REST, RCOR2, ZFP42, KDM6A, ZIC3, BRCA1, MYCN, TAF1, KMT2C, NCOA2, HIF1A, RAD51, NR0B1, MCRS1, ESRRA, ZMIZ1, IRF8, GATA6, LHX2, TP53, AFF4, ASH2L, PITX1, IRF4, MSL1, SOX9, SNAI1, ELK4, BACH2, KAT2A, MED12, ZIC2, NR1D2, CHD1, EHMT2, MBD1, SRSF1, NELFB, CEBPA, AHR, SMC3, FOSL1, ARX, STAT3, HDAC1, MITF, SIN3B, MAZ, RARG, NELFA, FIZ1, MBD2, FOS, ELL3, NFYA, CRX, OTX2, SOX3, RBPJ, SOX4, HIRA, RUNX1, TEAD4, RCOR3, LMO2, LMNB1, PRDM5, TFAP4, ESRRB, RELB, RBPJL, PRDM4, GLI1, TCF7, KAT8, CRY1, SMAD3, SPIB, FOXO3, KDM4C, ATF7, MEF2D, PSIP1, STAT6, IKZF1, HSF2, NCOA3, KMT2D, GATA1, IKZF3, MEIS1, PHF20, GTF2B, MAFK, NR1I2, SUZ12, RCOR1, ETS2, MXI1, TEAD1, CBX7, ETS1, ELL2, OLIG2, TAF7L, TF, NCOR2, SMAD4, NACC1, KDM5B, PRDM1, TCF12, ATOH1, RFX6, PRDM9, CBX1, PPARA, PBX1, CHD4, GFI1B, MSGN1, TBX20, IRF3, MED1, SOX6, TGIF1, SMC1A, INSM1, SOX2, GRHL3, PER1, LUZP1, TBP, BAP1, KAT5, MSX1, MYOD1, ASCL2, ELL, TEAD2, MRTFA, NANOG, EED, MRTFB, KLF4, NR6A1, STAT4, LHX3, KDM5C, PAX3, MAX, RARB, KLF5, ATF3, NCOA1, TET1, TOP2B, TDG, BRDT, CLOCK, EP300, DMRT1, RORC, TOP2A, KDM4D, POLR2A, KDM4B, CDK8, CTR9, ISL1, NFYB, OVOL2, MYB, EZH1, FOSB, SPI1, NR1D1, E2F3, SUPT5H, PTF1A, SMAD1, AICDA, RYBP, YAP1, ZFP57, MBD3, SIX1, E2F2, RORA, MTOR, GABPA, PWP1, GRHL2, OGT, GATA3, TRIM28, MYT1L, NR3C1, KDM4A, E2F1, PAX6, EOMES, NFE2, RING1, KMT2A, FOXA1, CBX8, MTF2, ATF2, ING1, WDR5, MYF5, SMAD2, FLI1, TAF3, EBF1, STAG1, USF1, ETV6, HAND1, KMT2E, ETV2, SCML2, NIPBL, RUNX2, MBD4, ATRX, GRIP1, CEBPB, SIN3A, CDX2, FOXL2, EHF, SUPT6H, NFYC, TBX3, CDK9, HAND2, HELLS, DMC1, NBN, VDR, HDAC2, MYOG, LDB1, MSL2, DDIT3, NELFE, FOXO1, FEZF2, ATF4, HDAC6, GATA4, FOXK1, PARP1, CEBPD, INO80, EZH2, ELK3, PHC1, JUN, GFI1, CREM, ERG, JUND, RUNX3, STAT1, REL, KDM5A, SRF, SIX2, BMAL1, PITX2, USF2, SOX17, MYC, SMC5, IRF1, CRY2, CBX5, ELF5, STAT2, NRF1, RBP2, PER2, KDM2A, DMAP1, UTF1
Column: supp_gkw355_nar-03307-n-2015-File008.xlsx-sample_info_merged_mm9_txt-Unnamed_4
Caption: SUPPLEMENTARY DATA

Genes (128): PITX1, BCL6, SRF, NR3C1, MAFF, PRDM1, IRF4, ARX, MYB, GATA2, ETS1, SPIB, ERG, FOS, SMAD2, GATA3, NFE2, MAFK, E2F1, EOMES, ZIC3, NFYA, ASCL2, CRX, REL, MAX, SOX9, TF, HAND1, FOXO1, LHX3, FOSL2, MEF2A, SMAD4, ESRRA, E2F3, MYOD1, EHF, SPI1, SMAD3, MYCN, NFIC, SOX2, KLF4, CEBPB, BRCA1, ZIC2, JUNB, CTCF, E2F2, RUNX2, CREB1, MYC, ESR1, MAF, FOXA1, INSM1, BATF, KLF1, USF1, NR1H2, FOXO3, PPARG, RUNX1, SOX6, FOXA2, SOX3, FOSL1, CDX2, HSF1, GATA4, SOX17, TCF7, ELF1, MYOG, FLI1, IRF3, ZFX, NRF1, TBP, NR5A2, TCF12, STAT3, AHR, OTX2, IRF2, ESRRB, JUND, TP53, PBX1, EBF1, GABPA, HNF4A, FOXK1, MSX1, NFKB1, PAX5, SOX4, ATOH1, RARA, TEAD1, JUN, RFX1, STAT6, SIX2, IRF1, PITX2, STAT4, GFI1B, PAX6, KLF5, EGR1, EGR2, TAL1, NFYB, LHX2, CEBPA, STAT1, GATA6, USF2, MEIS1, RXRA, PAX7, GATA1, SIX1, STAT2, E2F4, VDR
Column: supp_gkw355_nar-03307-n-2015-File011.xlsx-motif90__binding_comp_summary_t-Table_S4_Correlation_between_ChIP_binding_sites_and_the_sites_for_the_corresponding_DNA_sequence_motif
Caption: SUPPLEMENTARY DATA

Genes (367): CBX8, HDAC3, STAT4, NBN, SOX6, MYT1L, OLIG2, TDG, TLE3, KLF1, MYOG, NRF1, MSL1, E2F4, JUN, LHX2, PAX7, NFYC, FOXO3, NANOG, AHR, KMT2A, NCOR1, TEAD1, FEZF2, RCOR1, NFIL3, EBF1, SOX4, UTF1, STAT3, JUND, MYB, PITX2, STAT6, KDM4B, RBPJL, RARG, GATA2, TAL1, PAX5, SOX11, PRDM9, BRDT, RARA, FOSL2, SOX2, AICDA, SMC1A, GRHL2, NIPBL, CDK9, SUZ12, NPAS4, FOXA2, SIN3A, ETV2, MYF5, NACC1, RFX1, CDK8, PITX1, SRSF1, ELL2, RUNX2, HIRA, USF1, FOS, ZFP42, NR1D2, SMAD2, OGT, GLI3, LUZP1, GABPA, OTX2, AFF4, PRDM5, CNOT3, NR3C1, ATF4, UBTF, HAND1, LMO2, CRY1, RORA, SNAI1, KDM2A, CXXC1, FIZ1, MAF, SMAD5, IRF2, IKZF1, HNF4A, MITF, TAF3, ESRRB, MTF2, RCOR2, CREM, MSL2, NCOA2, MAFF, SIX1, CTCFL, ASCL1, MEN1, GATA4, BRD4, MYC, EZH1, PPARG, MTOR, HDAC1, KDM4C, KDM5C, EGR2, FLI1, GATA3, REL, TAF1, STAG2, RBP2, TCF7, HDAC2, SOX17, E2F3, RAD21, NELFB, RCOR3, NFIC, EGR1, NFIB, KAT5, SOX9, SALL4, EZH2, MEF2A, EOMES, FOXO1, TBX21, STAT1, RELB, TBX19, MXI1, ATF7, E4F1, ASH2L, CEBPA, PPARA, IRF1, TRIM28, PRDM4, FOXA1, NFYA, TP53, ATF2, IKZF3, SOX3, CCND1, CHD7, ESR1, STAT2, HSF1, WT1, ISL1, ZIC2, CRY2, DMAP1, KMT2E, JUNB, PHF19, RORC, RING1, FOSL1, PWP1, GATA6, KDM6A, FOXP3, RB1, ZMIZ1, ZFX, BAP1, OVOL2, CBX7, USF2, CHD1, BACH2, HAND2, BATF, PRDM1, TOP2A, KLF2, LMNB1, MRTFB, ELF1, KMT2C, NFKB1, CHD4, EHMT2, NR1D1, RUNX1, SIN3B, SMC5, MSX1, RFX6, SMAD3, NFYB, NR5A2, EP400, ARX, CBX1, LDB1, MYOD1, EED, BCL6, MYCN, BRCA1, NFE2, SUPT6H, KDM2B, NR6A1, KMT2D, KDM5A, LYL1, PBX1, ELL3, ETS2, ZIC3, REST, MSGN1, SRSF2, MAFK, PTF1A, GTF2B, TLE1, NUCKS1, RYBP, ETS1, NR1H2, TET1, CBX5, YAP1, CHD2, VDR, TBX5, MBD4, GATA1, NCOR2, KAT2A, KDM6B, RUNX3, PHC1, ETV6, CREB1, DPY30, KAT8, TEAD4, ATF3, ELF5, SMAD4, EP300, TOP2B, HELLS, SIX2, MBD3, KDM1A, WDR5, IRF8, RBBP5, HCFC1, TBX3, E2F1, CTCF, MAZ, CBX3, NELFA, FOSB, PER1, GLI1, TLE2, HIF1A, CLOCK, KDM4A, ELL, KMT2B, CTR9, MEF2D, NCOA1, RXRA, MEIS1, KLF4, ASCL2, HDAC6, MED1, SMAD1, PER2, KLF3, NCOA3, KLF5, DDIT3, DMC1, EHF, MCRS1, BMI1, TBP, NPAS2, MECP2, HSF2, SMC3, MAX, BMAL1, GFI1, TAF9B, GFI1B, SCML2, PARP1, ATRX, PAX6, GRHL3, STAG1, MED12, ERG, INSM1, TCF12, ASXL1, TFE3, FOXK1, TBX20, E2F2, ZFP57, ATOH1, PSIP1, KDM4D, LHX3, IRF3, IRF4, RARB, MBD2, SPIB, RAD51, PAX3, CDX2, TLE4, GRIP1, DMRT1, SRF, RBPJ, TAF7L, INO80, MBD1, NR0B1, KDM5B, FOXL2, ING1, CEBPD, TGIF1, CRX, CEBPB, NELFE, SUPT5H, TFAP4, SPI1, ESRRA, MRTFA, TEAD2
Column: supp_gkw355_nar-03307-n-2015-File009.xlsx-interTF_spearman_hierarchy_txt-Table_S2_Similarity_in_binding_targets_between_each_pair_of_TFs
Caption: SUPPLEMENTARY DATA

Genes (366): PER1, MAF, SOX9, TBX21, CBX5, PRDM5, CNOT3, TAL1, CDK9, TAF7L, HSF2, MXI1, REL, EED, LMO2, CXXC1, SMC1A, TP53, DMAP1, ELL3, KDM2A, EGR1, ESRRA, SUPT5H, HDAC1, HELLS, SUZ12, TBX19, RAD51, ZIC2, INSM1, MEF2D, CBX8, LUZP1, TDG, FOSL1, NBN, HDAC6, RBPJ, SMC3, NFIB, NR1H2, LHX2, ASXL1, JUNB, TOP2B, NELFE, PTF1A, KMT2C, DDIT3, HIF1A, SRSF1, CDX2, MYOD1, PRDM4, NCOA1, ESR1, RB1, ELL2, KDM6B, BRDT, TGIF1, DMRT1, IRF4, HDAC2, MAZ, SPIB, KLF5, BCL6, MSL2, KLF3, CEBPA, PRDM9, BMI1, CTCFL, KAT5, SMAD2, RCOR2, SRF, NELFB, NANOG, ASCL2, ZMIZ1, KDM4C, ELL, USF2, E2F2, E4F1, SOX3, CHD1, MBD2, HNF4A, TLE2, TLE3, GATA6, NCOA3, HAND1, GABPA, SMAD1, MSL1, GRHL3, MED1, NPAS2, SMAD5, GFI1B, BRCA1, TAF1, FOXP3, EGR2, NCOR2, MSX1, KMT2D, JUN, CBX7, BAP1, FOXA2, KMT2A, RELB, FEZF2, STAG1, PAX6, LHX3, MECP2, KDM2B, PHF19, SIN3A, NRF1, GATA3, SMAD4, CEBPB, GATA1, GATA4, PPARG, RUNX2, ESRRB, FOSB, EP300, CBX3, RORA, RFX6, RBP2, PAX5, SOX17, RCOR3, TLE4, TEAD1, ELF5, RAD21, RYBP, HIRA, AICDA, TBX3, ATOH1, TAF3, INO80, CDK8, GRHL2, NR1D2, SMC5, MED12, NFYA, STAT3, RFX1, NIPBL, ATF7, KAT8, DPY30, TLE1, ZFX, STAT4, CBX1, PARP1, CHD4, BATF, RBPJL, TFE3, EOMES, TCF12, KMT2E, GRIP1, E2F1, NUCKS1, CRY1, SIN3B, SOX11, NR0B1, UBTF, ARX, FOXK1, UTF1, ZFP57, PWP1, BRD4, NCOR1, JUND, TFAP4, PAX7, ING1, STAG2, NR6A1, MRTFA, REST, TET1, NR5A2, FOXA1, VDR, FOS, OLIG2, FLI1, YAP1, IKZF1, MBD1, ASCL1, SALL4, BMAL1, STAT2, SPI1, MYOG, MSGN1, TAF9B, SUPT6H, GFI1, ATF3, ETS2, RUNX3, CRX, RING1, PITX1, CHD7, KDM5B, KDM6A, MYC, MTF2, OTX2, NFE2, KMT2B, TCF7, KLF4, CTR9, KDM1A, NFIL3, SIX1, DMC1, KLF2, PRDM1, HAND2, SIX2, CCND1, WDR5, GLI3, SOX6, ZIC3, NR3C1, SNAI1, E2F3, NFYB, KDM4A, MEN1, NFYC, CEBPD, PBX1, GTF2B, ATF4, PSIP1, PITX2, AFF4, EHF, ATRX, EP400, ASH2L, FOXO1, GLI1, CRY2, NELFA, MTOR, SCML2, RCOR1, KLF1, NR1D1, MAX, PHC1, AHR, MYF5, MAFK, STAT1, PAX3, FOSL2, FOXO3, SMAD3, ATF2, WT1, CTCF, EHMT2, LYL1, CHD2, NFIC, ERG, KDM5A, SOX2, NCOA2, MEF2A, TBX5, ETS1, IRF1, EZH2, ETV2, PPARA, MRTFB, LMNB1, MEIS1, MYCN, IRF2, TEAD2, ELF1, NFKB1, IRF3, CLOCK, ETV6, RUNX1, RORC, RARA, CREB1, KAT2A, LDB1, IKZF3, TEAD4, HCFC1, USF1, KDM5C, ZFP42, RBBP5, BACH2, EZH1, ISL1, OGT, OVOL2, NPAS4, NACC1, CREM, RARB, MCRS1, PER2, GATA2, MYT1L, KDM4B, TRIM28, SRSF2, EBF1, SOX4, MYB, TBP, MITF, RXRA, MAFF, RARG, STAT6, HDAC3, MBD3, FIZ1, TBX20, E2F4, MBD4, HSF1, TOP2A, FOXL2, IRF8
Column: supp_gkw355_nar-03307-n-2015-File014.xlsx-geneatlas_MOE430_20090327_norm-Table_S7_Estimated_relative_activities_of_TFs_for_91_murine_cell_types_and_tissues
Caption: SUPPLEMENTARY DATA

Genes (27): SIX1, ELF1, LHX2, ASCL2, EOMES, SOX2, RXRA, FOSL2, MYOD1, TF, MYC, OTX2, BCL6, JUN, HNF4A, NR5A2, STAT3, MYCN, GATA2, SPI1, GATA3, CDX2, SOX9, KLF4, ETS1, IRF2, FOXA1
Column: supp_gkw355_nar-03307-n-2015-File013.xlsx-PGAGE_motif_results_merged_ex_t-Unnamed_1
Caption: SUPPLEMENTARY DATA

Paper: PMC4914117
